Source: Rummagene, which extracts columns of genes from supplementary tables. Genes are given as human symbols even where the study used another organism, and not in the table's order.

Genes (9): RELN KDM6A FAT1 ZFHX3 NBEA LRP1B TP53 KRAS KMT2D
Column: v1.xml-Table_1-Gene

Genes (18): EED SIN3A KIF11 DNMT1 BUB1 RNF2 MCM3 ASPM NASP TOP2A XAB2 MYEF2 PARP1 AURKB BRD4 WWP2 ASH1L SMARCAD1
Column: v1.xml-Table_2-Gene_name

Paper: PMC5335866
